Source: Rummagene, which extracts columns of genes from supplementary tables. Genes are given as human symbols even where the study used another organism, and not in the table's order.

Genes (16): RND3, JOSD1, SETD7, GDI1, CHORDC1, FAM13A, MYO7B, NUP50, MRPL32, IP6K1, CBR4, SRCAP, ACADSB, CPD, CDK6, BHLHE40
Column: 13062_2024_Article_498.nxml-Table_1-Gene_name

Paper: PMC11229198
